Source: Rummagene, which extracts columns of genes from supplementary tables. Genes are given as human symbols even where the study used another organism, and not in the table's order.

Genes (42): AKT1, AURKA, AURKB, CAMK2A, CAMK2D, CDK1, CDK14, CDK2, CDK4, CHEK1, CSNK2A1, GTF2F1, LATS1, MAP4K5, MAPK1, MAPK3, MOS, MTOR, NEK9, PAK1, PDPK1, PLK1, PRKAA1, PRKACA, PRKCA, PRKCB, PRKCD, PRKCG, PRKCH, PRKCZ, PRKDC, PRKG1, RAF1, ROCK1, RPS6KA1, RPS6KA3, RPS6KB1, RPS6KB2, SGK1, SGK3, SRC, TTK
Column: BMRI-2026-7315694-s010.xlsx-S13-Kinase_Gene

Genes (36): ADD3, AKIRIN2, AKT1S1, ANKRD28, ARHGAP35, ARHGEF6, ARHGEF7, BUB1B, CBX5, DDX3X, EIF4B, EIF5, GSK3B, GTF2F1, IMPDH2, LARP1, MAP2K4, MPZL1, NCOA2, NEK7, PAK1, PDPK1, PLCB3, PPP1R2, PRKCD, PTPN12, RAF1, RAP1GAP, RB1, RIOK2, RRN3, SH2D4A, SNX17, SOS1, TBC1D1, VIM
Column: BMRI-2026-7315694-s010.xlsx-S13-Substrate_Gene

Genes (23): AKT1, ATR, AURKA, AURKB, CAMK1, CDK1, CDK2, CDK5, CHEK1, CHEK2, CSNK2A1, LMTK2, MAP3K8, MAPK1, MAPK3, MTOR, NUAK1, PRKAA1, PRKACA, PRKCD, SRPK1, STK10, WEE1
Column: BMRI-2026-7315694-s010.xlsx-S514-Kinase_Gene

Genes (24): AHNAK, ATR, CDK2, CWC25, DNM1L, EIF5, FARSA, ISCU, LIPE, MAPT, MDM4, PLK1, PPP1CA, PPP1R12A, PPP1R12C, PRR5, RNMT, SAMHD1, SIRT2, SNRNP70, SRPK1, SRRM1, SSR1, TBC1D1
Column: BMRI-2026-7315694-s010.xlsx-S514-Substrate_Gene

Genes (32): AKT1, AKT2, AURKB, CDK2, CDK3, CHEK1, CHEK2, CHUK, CSNK2A1, DYRK2, DYRK3, EIF2AK2, GSK3A, MAP2K3, MAP2K4, MAP2K6, MAP3K10, MAP3K5, MAP3K6, MAP3K7, MAPK1, MAPK3, MAPKAPK2, MTOR, PAK1, PAK2, PRKACA, PRKCQ, ROCK1, RPS6KA1, RPS6KB1, SGK1
Column: BMRI-2026-7315694-s010.xlsx-S417-Kinase_Gene

Genes (25): AKT1S1, ARHGEF6, CABLES1, CASP2, CCT2, CDK16, DDX52, EDC3, EIF2AK2, EIF4EBP1, EIF5, KIF23, KSR1, MAP2K4, MAPK14, NDRG1, NF2, ORC2, PROSER2, SCRIB, TCF3, TRAF4, TRIM28, TSC2, VIM
Column: BMRI-2026-7315694-s010.xlsx-S417-Substrate_Gene

Genes (46): AKT1, AURKA, CAMK2A, CAMK2B, CAMK4, CDK1, CDK2, CDK3, CDK4, CDK5, CDK6, CHEK1, CHEK2, CHUK, CSNK1D, CSNK2A1, DAPK3, DYRK2, EEF2K, GSK3B, HIPK2, MAP3K7, MAPK1, MAPK14, MAPK15, MAPK3, MAPK8, MAPK9, MAPKAPK2, MTOR, PAK1, PAK4, PBK, PIM1, PLK1, PLK3, PRKACA, PRKCA, PRKCE, ROCK1, RPS6KA1, RPS6KA3, RPS6KB1, SGK1, ULK1, VRK1
Column: BMRI-2026-7315694-s010.xlsx-S20-Kinase_Gene

Genes (56): ALYREF, ANAPC1, ARHGAP35, ARRB1, BABAM1, CARHSP1, CAV2, CD44, CHEK1, CHEK2, DNM1, EEF2K, EIF4EBP1, EIF4G1, EIF5, FOXK2, FOXO3, HSF1, HTT, JUN, KSR1, LARP1, LIG1, LRWD1, MAP2K4, MBD3, MDM2, MEF2A, MYH10, NBN, NEDD1, NPM1, PAK4, PPP2R5A, PRKCE, PTPN3, RAF1, RB1, RBL1, RIOK2, RPS6, RPTOR, SF3B1, SIRT1, SLC9A1, SLTM, STIM1, STMN1, TACC3, TBC1D4, TCOF1, TERF2IP, TICRR, TOP2A, TPX2, TRAF4
Column: BMRI-2026-7315694-s010.xlsx-S20-Substrate_Gene

Genes (31): AAK1, AKT1, AKT3, ATM, ATR, CAMK1, CDK1, CDK16, CDK2, CDK9, CHEK1, CSNK2A1, MAPK3, MAPK7, MARK2, MTOR, PDK1, PDK2, PDPK1, PRKAA1, PRKAA2, PRKACA, PRKCD, PRKCE, PRKCG, PRKCI, PRKCQ, PRKD1, PRKD2, TRPM7, WEE1
Column: BMRI-2026-7315694-s010.xlsx-T185-Kinase_Gene

Genes (35): AP2M1, ARHGEF6, ARHGEF7, ATR, BAIAP2, BRAF, BRCA1, CAMSAP2, CDK2, CDK7, EEF2, EIF5, FARSA, HSF1, KLC2, LIPE, MARK2, MARK3, NBN, ORC2, OXSR1, PDHA1, PDPK1, PML, PRKAR1A, PRKAR2B, PRKCD, PRKCE, PRPF31, SNRNP70, SSR1, SUPT5H, TBC1D1, TCOF1, TRPM7
Column: BMRI-2026-7315694-s010.xlsx-T185-Substrate_Gene

Genes (72): ABL1, AKT1, AKT3, BRSK1, CAMK2A, CAMK2D, CDC7, CDK1, CDK14, CDK16, CDK19, CDK2, CDK3, CDK4, CDK5, CDK6, CDK7, CDK9, CHEK1, CHEK2, CSNK1A1, CSNK2A1, DYRK1A, DYRK2, EEF2K, GSK3A, GSK3B, GTF2F1, IRAK1, JAK2, MAP2K1, MAP3K3, MAP3K8, MAPK1, MAPK13, MAPK14, MAPK15, MAPK3, MAPK7, MAPK8, MAPK9, MAPKAPK2, MARK2, MATK, MTOR, NEK2, NEK6, PAK1, PBK, PDK1, PDK2, PDPK1, PKM, PLK1, PLK2, PLK3, PRKAA1, PRKACA, PRKCA, PRKCD, PRKCE, PRKD1, PRKDC, PRKG1, PRKG2, RET, RPS6KA3, RPS6KB1, RPS6KB2, SMG1, UHMK1, VRK1
Column: BMRI-2026-7315694-s010.xlsx-S191-Kinase_Gene

Genes (93): ABI1, AGO2, AKT1S1, AMOTL2, ANKRD28, ARFIP1, BCLAF1, BORA, BRAF, CAMKK1, CCDC88A, CCNL2, CDC25B, CDCA5, CDK11B, CDK13, CTPS1, CTPS2, CTTN, DDX24, DNM1L, DNMT1, EEF2K, EGFR, EIF4EBP1, EIF5, EML3, F11R, FSCN1, GTF2F1, HNRNPU, HSPB1, JUN, KLC2, LIG1, LMNA, LYN, MAPK1, MCM2, MDC1, NIFK, NPM1, NSFL1C, NUCLEOLIN, OGFR, ORC2, OSBPL11, PAICS, PAK1, PARD3, PDHA1, PDPK1, PGAM1, PLCB3, PML, PPP1R2, PRKAR1A, PRKCD, PTGES3, PTPN12, PTPN2, PTS, PYCR2, RAD18, RALY, RB1, RBL2, RCAN1, RIOK2, RPS3, RPS6, RRN3, SAMHD1, SF1, SF3B1, SIRT1, SNX17, SQSTM1, SRRM2, STAT3, STK26, SUDS3, TERF2IP, TFDP1, TLN1, TNK1, TOP2A, TRIM28, TSLIG2, U2AF2, ULK1, UPF1, URI1
Column: BMRI-2026-7315694-s010.xlsx-S191-Substrate_Gene

Genes (46): AKT1, ATM, ATR, AURKB, BRSK1, CAMK2A, CDK1, CDK14, CDK16, CDK2, CDK4, CDK5, CHEK1, CHEK2, CHUK, CSNK2A1, DYRK2, IRAK1, JAK2, MAP2K1, MAP3K7, MAPK1, MAPK11, MAPK13, MAPK14, MAPK3, MAPK6, MAPK8, MAPK9, MAPKAPK2, MARK3, NEK6, NEK9, NUAK1, NUAK2, PLK1, PRKAA1, PRKACA, PRKCA, PRKCD, PRKCE, RET, RPS6KA1, RPS6KA3, RPS6KB1, SGK1
Column: BMRI-2026-7315694-s010.xlsx-T14-Kinase_Gene

Genes (51): AKIRIN2, ATF7, BRAF, CARHSP1, CDC25C, CDK16, CEP131, F11R, GFPT1, GPS1, GTF2I, HDAC2, HDAC5, IGF2R, IMPDH2, KSR1, LATS1, LRCH3, MAP2K4, MAPK1, MCRIP1, NBN, NCOA3, NDRG2, NEK7, OGFR, PARN, POLR2A, PRKAR1A, PTPN12, PYCR2, RB1, RBM14, RIOK2, RPS6KB1, SF3B1, SIRT1, SLC9A1, SNRNP70, SNX17, SOS1, SQSTM1, STAT3, SUFU, TAGLN2, TBC1D4, TOP1, TOP2A, TRIM28, WDR77, ZC3HC1
Column: BMRI-2026-7315694-s010.xlsx-T14-Substrate_Gene

Paper: PMC13643830
